Paper: PMC4741712
Gene lists read by software from the paper's tables and supplementary files (Rummagene). Names were converted to human gene symbols, whatever the organism studied; row order is not kept.

Column: oncotarget-06-32561.nxml--Gene
Caption: No genes were found (PAM, Supplemental Figure **2**)  Summary table for statistical tests performed to find differentially expressed genes between responders and non-responders groups on 85 samplesAKR1C3CXCL11CXCL10IDO1CXCL9MMP12HLA-DRA
Genes (7): AKR1C3 CXCL10 CXCL11 CXCL9 HLA-DRA IDO1 MMP12
